Paper: PMC10859379
Gene lists read by software from the paper's tables and supplementary files (Rummagene). Names were converted to human gene symbols, whatever the organism studied; row order is not kept.

Column: 41598_2024_53788_MOESM2_ESM.xlsx-gene_set_of_ssGSEA-Unnamed_1
Genes (23): ASGR2, CBX6, B3GAT1, CD22, ADRM1, AKT3, CYP27A1, CCR2, ASB2, CD70, AIF1, IL17A, ACP5, CREB5, AIM2, ACADM, GIPR, ABCD1, BTN2A2, ABAT, CCL3L1, ADAMTS3, ADAM28

Column: 41598_2024_53788_MOESM2_ESM.xlsx-gene_set_of_ssGSEA-Unnamed_2
Genes (22): AXL, DDX55, CDA, CDK5R1, CD14, CD180, C1QC, AQP9, CD72, BIRC3, SMCO4, AHSA1, CYBB, AHCYL1, CCL1, IL17RA, TBX21, CD101, CFP, CPA3, CSRP2, DAB2

Column: 41598_2024_53788_MOESM2_ESM.xlsx-gene_set_of_ssGSEA-Unnamed_3
Genes (23): CLEC5A, PDCD1, ALDH1A2, BRIP1, ADAM8, CAPG, CD109, DDX17, CCL14, C2CD4A, CD2, BST2, CMA1, NIBAN3, DYRK2, CD79B, C5orf15, BTN3A2, DAPK1, C1GALT1C1, IRAG2, ASGR1, CHST15

Column: 41598_2024_53788_MOESM2_ESM.xlsx-gene_set_of_ssGSEA-Unnamed_4
Genes (23): BCL6, FOSB, CCT6B, CD86, ALDH3A2, CD1D, C1orf54, CDHR1, CCL3L3, CCL20, DLC1, FCRL1, CCL23, CNPY3, AHCYL2, HIGD1A, BLK, S100A12, C2CD4B, CTSG, FOXP3, CDH2, RPL37A

Column: 41598_2024_53788_MOESM2_ESM.xlsx-gene_set_of_ssGSEA-Unnamed_5
Genes (23): CA2, UPK3A, IDH3A, NOTCH3, CCL26, ALCAM, CXCR4, APOBEC3A, CD19, ARHGAP15, CNPY4, RRP12, ALDH9A1, FCRL3, DCAF12, CCL4, CD37, CRTAM, DNAJC12, CD200, ITGA4, CARD8, CD207

Column: 41598_2024_53788_MOESM2_ESM.xlsx-gene_set_of_ssGSEA-Unnamed_6
Genes (23): L1CAM, CD300LB, CREB1, DYNLL1, CASP5, ACTG1, MS4A1, IL3RA, CD83, ALOX15, CCL18, FCRL5, B3GALNT1, GPR183, CD302, AKR7A3, CPM, CCL5, FCGR2A, CSF2RA, CD3D, DRC2, DUSP6

Column: 41598_2024_53788_MOESM2_ESM.xlsx-gene_set_of_ssGSEA-Unnamed_7
Genes (23): CEACAM3, CD84, GPRC5C, LIPA, NR4A3, GPR137B, FCGR2B, GNAI1, CD3E, ANXA5, FCN1, FCRLA, CRTC2, TNFRSF17, CCNB1, MMP25, CD209, ATP5F1B, BBS12, CTSZ, MAGED1, AMT, CNR1

Column: 41598_2024_53788_MOESM2_ESM.xlsx-gene_set_of_ssGSEA-Unnamed_8
Genes (21): GRIN1, CCR7, ARL1, LAMP3, CXCL1, HDAC9, CNR2, ST3GAL6, BST1, CD33, ATP6V1B2, FGF2, CD3G, NUCB2, IL17C, LRP1, ATP5MG, CRTC3, FCGR3A, FTL, HAL

Column: 41598_2024_53788_MOESM2_ESM.xlsx-gene_set_of_ssGSEA-Unnamed_9
Genes (23): ATP6V1A, GPR18, DUSP2, HLA-E, CFL1, HLA-DQA1, NRP2, ATIC, IL17F, FERMT3, OFD1, INKA2, DEPDC5, EIF1, CSF2, LRRC42, HSPA6, CD69, GNG7, CYTH1, CD151, CD36, HDGFL2

Column: 41598_2024_53788_MOESM2_ESM.xlsx-gene_set_of_ssGSEA-Unnamed_10
Genes (23): OSBPL1A, IL17RC, GPSM3, CD47, HVCN1, KLRC1, ATP5F1A, KRT86, PDE6C, CEBPA, PORCN, BCL2L1, CDK5, OGT, ITGA9, MICAL3, CD8A, DAZAP2, EIF4A1, MARCO, FFAR2, ESCO2, DAXX

Column: 41598_2024_53788_MOESM2_ESM.xlsx-gene_set_of_ssGSEA-Unnamed_11
Genes (23): PKD2L2, DGKH, PSMC4, RNASE3, RUBCN, ADA2, MMP12, CAPZA1, MLST8, PDE4B, CTBS, C1QB, IL10RB, IL17RE, MAK, CETN3, FUT4, IL18BP, ETS1, CD48, SPIB, PDIA4, FPR1

Column: 41598_2024_53788_MOESM2_ESM.xlsx-gene_set_of_ssGSEA-Unnamed_12
Genes (22): CXCR1, MNDA, GPR65, S100A4, SNURF, PHLDA1, IL4R, EXO1, DLL4, LILRA5, ELMOD3, SERTAD2, ICAM2, CD52, CLEC10A, IL23A, UPP1, CSE1L, NCF1, KLRF1, HLA-DOB, FPR2

Column: 41598_2024_53788_MOESM2_ESM.xlsx-gene_set_of_ssGSEA-Unnamed_13
Genes (21): SIGLEC8, SPCS3, IL5RA, CLEC4A, FRAT2, PLA2G4A, RDX, IL32, IL21R, LGALS1, ITGAL, ENTPD5, ILDR1, MRC1, SIRPA, EXOC6, GEMIN6, CD53, DPYD, HIVEP2, STEAP4

Column: 41598_2024_53788_MOESM2_ESM.xlsx-gene_set_of_ssGSEA-Unnamed_14
Genes (23): RAB27B, KIR2DS1, P2RY10, ITGAM, ERBB3, P2RY14, CSF1R, LONRF3, CCNA1, PNOC, LAMP2, SLC6A4, TMED2, MS4A6A, GPR27, CD59, MAPK7, MARCKSL1, RRAGD, MGAM, IARS1, METTL21A, GNLY

Column: 41598_2024_53788_MOESM2_ESM.xlsx-gene_set_of_ssGSEA-Unnamed_15
Genes (23): PTGS2, RBMS3, KIR2DS2, BTNL8, ITK, SH2D6, TACSTD2, KLHL7, GPT2, FCRL2, LILRB5, DACH1, CEACAM8, ENG, F11R, PELO, C5AR2, TOGARAM2, PARVG, CD6, CTSS, MBP, SP100

Column: 41598_2024_53788_MOESM2_ESM.xlsx-gene_set_of_ssGSEA-Unnamed_16
Genes (22): MMP15, KIR2DS5, KIF11, RNASE2, TNIP2, CD68, EGR3, DAPK2, KLRG1, SYNM, BACH2, GZMA, CLIC2, NOS2, INPP5F, PLEK, KRT80, RNF125, FCAR, PSAP, TXNIP, CXCR2

Column: 41598_2024_53788_MOESM2_ESM.xlsx-gene_set_of_ssGSEA-Unnamed_17
Genes (22): IGF1, PILRA, SRA1, STAP1, KNTC1, PRSS23, TNFRSF10C, CD7, GZMH, PTGER2, HSPA4, CR2, ABCA1, LAMC1, ADGRE3, RAB38, MS4A2, TMPRSS3, DPP4, CYRIA, COX7A2L, PNPLA6

Column: 41598_2024_53788_MOESM2_ESM.xlsx-gene_set_of_ssGSEA-Unnamed_18
Genes (19): FASLG, ITGA2B, ABCB1, TCL1A, NUF2, TAGAP, PTGIR, GATA3, GZMK, PLAU, TMBIM6, TNFRSF6B, LRRC32, PTGES2, HSPB6, CD96, LCORL, CREB3L4, BASP1

Column: 41598_2024_53788_MOESM2_ESM.xlsx-gene_set_of_ssGSEA-Unnamed_19
Genes (19): IL2RB, TREM1, FCGR1A, CSF3R, GABARAP, ISM2, MC5R, CFHR3, S100A8, BIRC5, CSF1, ZCCHC2, AKNA, ST8SIA4, PQBP1, IGSF6, ADAMTS12, PRC1, LMNB1

Column: 41598_2024_53788_MOESM2_ESM.xlsx-gene_set_of_ssGSEA-Unnamed_20
Genes (17): TEX264, HK3, CSNK2A2, GPX1, S100A9, FN1, ARHGAP25, STAB1, SLC18A2, TREML1, CDC25C, MICA, ITIH2, LCK, ANK1, CHRM3, PSAT1

Column: 41598_2024_53788_MOESM2_ESM.xlsx-gene_set_of_ssGSEA-Unnamed_21
Genes (16): VNN1, RHOA, AMPD2, FSTL1, CLEC7A, NCAM1, RGS1, ANKRD22, KRT23, CDC7, MPL, CSTA, MPZL1, KDM4C, IKZF1, CCL21

Column: 41598_2024_53788_MOESM2_ESM.xlsx-gene_set_of_ssGSEA-Unnamed_22
Genes (15): CSTB, SLC25A37, KIR2DS4, B3GALT2, FABP1, PROK2, CLTB, FUCA1, NCR2, COL23A1, CENPF, NKG7, FES, RTKN2, CD27

Column: 41598_2024_53788_MOESM2_ESM.xlsx-gene_set_of_ssGSEA-Unnamed_23
Genes (15): NRP1, CXCR6, COL4A4, NPL, PIK3IP1, C1orf162, TNFSF14, FABP5, CTPS1, SAMSN1, CD38, GBP3, CAMTA1, KIRREL3, RALB

Column: 41598_2024_53788_MOESM2_ESM.xlsx-gene_set_of_ssGSEA-Unnamed_24
Genes (14): RETNLB, FZD2, GLS2, CLEC17A, COL5A3, CCR9, SELL, DHFR, PTRH2, CTSD, PDCD1LG2, TREML4, FADD, SDCBP

Column: 41598_2024_53788_MOESM2_ESM.xlsx-gene_set_of_ssGSEA-Unnamed_25
Genes (14): FST, EVI5, VNN2, CLEC9A, RNF141, GRB2, TRAT1, NFATC2IP, PDCD6, DAB1, TIMM13, GASK1B, CD40, MFAP3L

Column: 41598_2024_53788_MOESM2_ESM.xlsx-gene_set_of_ssGSEA-Unnamed_26
Genes (12): DLEU7, LST1, GSTA4, PTGDR2, MICB, XPO6, SEC14L1, MINPP1, ZAP70, HNMT, GATA2, PRDX1

Column: 41598_2024_53788_MOESM2_ESM.xlsx-gene_set_of_ssGSEA-Unnamed_27
Genes (11): SLC15A3, CLEC4C, IFT80, HELLS, BCL2, KIR2DL1, RPS24, GMPR, DOC2B, MSRB1, RAE1

Column: 41598_2024_53788_MOESM2_ESM.xlsx-gene_set_of_ssGSEA-Unnamed_28
Genes (10): EMP1, IL26, HDC, TNFAIP2, CD4, RPS7, KIR2DL3, RAET1E, EMP3, CDC5L

Column: 41598_2024_53788_MOESM2_ESM.xlsx-gene_set_of_ssGSEA-Unnamed_29
Genes (10): NME8, F12, FGF18, CD300LF, UBD, HEY1, LAIR2, KIR3DL1, RPS9, SIGLEC7

Column: 41598_2024_53788_MOESM2_ESM.xlsx-gene_set_of_ssGSEA-Unnamed_30
Genes (9): SIGLEC9, ACTR3, KIR3DL2, ABTB1, HOXA1, FURIN, DBNL, FRMD4A, FUT5

Column: 41598_2024_53788_MOESM2_ESM.xlsx-gene_set_of_ssGSEA-Unnamed_31
Genes (9): NCR1, TYRO3, HS2ST1, CRYBB1, RAB1A, GAB3, CCL13, KLHL21, FZR1

Column: 41598_2024_53788_MOESM2_ESM.xlsx-gene_set_of_ssGSEA-Unnamed_32
Genes (7): HRH1, FOSL1, SLA, CHST12, HS3ST1, PHRF1, GATM

Column: 41598_2024_53788_MOESM2_ESM.xlsx-gene_set_of_ssGSEA-Unnamed_33
Genes (7): BCL11B, TSLP, CLIC3, GFPT2, WNT5B, HLA-DQA2, IGFBP5

Column: 41598_2024_53788_MOESM2_ESM.xlsx-gene_set_of_ssGSEA-Unnamed_34
Genes (6): IVNS1ABP, SLC7A7, SIGLEC5, CDH3, KANK2, GPR25

Column: 41598_2024_53788_MOESM2_ESM.xlsx-gene_set_of_ssGSEA-Unnamed_35
Genes (6): SPP1, GREM2, LDB3, KIR2DL2, MYL6B, SLAMF9

Column: 41598_2024_53788_MOESM2_ESM.xlsx-expression_profiles_of_CIBERSOR-Gene_symbol
Genes (516): TNFSF14, ZNF222, ATP8B4, RIPOR2, NAALADL1, FAM124B, MZB1, SKAP1, CXCL3, CTSW, TCL1A, CD209, CD72, SLC15A3, ELANE, ALOX15, NME8, CEACAM8, IL7, C3AR1, TYR, LY86, HK3, SLAMF1, AIF1, ABCB4, DEPDC5, KIR2DL1, TXK, FASLG, LTB, CCR10, CMA1, CEMP1, ORC1, IL5RA, ADAMDEC1, KLRC4, UGT2B17, SOCS1, PGLYRP1, LST1, CD19, BRAF, DGKA, COL8A2, CD247, FLVCR2, SPAG4, H2AC8, TCF7, TNFAIP6, ETS1, SIGLEC1, CD68, NKG7, KCNA3, BEND5, FCER2, SEC31B, EFNA5, RUBCNL, CD86, FCGR2B, PLA2G7, ZBTB32, CD1C, CRISP3, IRAG2, HLA-DQA1, RALGPS2, BCL11B, OSM, GIPR, ADAMTS3, ARRB1, CD1D, MGAM, CD3D, VILL, NCF2, BFSP1, CST7, BMP2K, HESX1, SERGEF, BCL2A1, PAX7, FES, PLA1A, GPR65, BCL7A, IL18RAP, CHI3L2, DHRS11, CCL8, CSF1, TSHR, DSC1, ACAP1, DAPK2, HHEX, IL26, SLC2A6, TRPM4, CA8, CHST7, MAP4K1, PTGDR, TBX21, NCR3, CD180, CD244, RAB27B, CLEC4A, SLC12A8, GFI1, BLK, TGM5, LY9, CLC, S100A12, MAK, CYP27A1, HAL, PTGIR, TREM1, DUSP2, DPP4, ZNF286A, INKA2, KLRK1, NMBR, EPHA1, HDC, P2RY10, PSG2, LILRB2, HPGDS, FCMR, ABCB9, MMP25, PDCD1, REN, SMPDL3B, TEC, RSAD2, CCL4, LILRA2, CD96, PTPRCAP, IDO1, FBXL8, ADGRE3, APOBEC3G, BACH2, ZFP36L2, CD70, FRK, BHLHE41, HNMT, CTSG, MNDA, EAF2, CCL23, KLRC3, DHX58, CLEC2D, RASGRP3, GZMB, SPOCK2, HRH1, CXCL9, TNFRSF13B, NLRP3, ZBTB10, ACP5, CD300A, CTLA4, IL1B, NTRK1, RASGRP2, EPB41, CCR2, TLR2, LILRA3, CDC25A, CDHR1, CLEC7A, LTA, CD27, BPI, FZD3, HCK, BRSK2, STEAP4, CXCR1, TNIP3, ZNF324, PVRIG, PLEKHF1, UGT1A8, ALOX5, CCDC102B, IL17A, LAMP3, IFNG, MROH7, GNG7, IL33R, MEP1A, CD1A, MARCO, LAG3, AMPD1, FOSB, LILRA4, RASA3, P2RY2, EBI3, CD80, ZBP1, ICA1, ADGRE2, MAGEA11, CD37, DPEP2, IL12B, RENBP, NCOR2, AIM2, ST3GAL6, GNLY, PASK, NPL, PRR5L, PBXIP1, MBL2, MAP3K13, ADRB2, AZU1, FCRL2, TREML2, PRF1, FCGR3B, FPR3, SLC12A1, CCR7, FCER1A, FPR2, ETV3, TRIB2, IL2RB, SP140, NR4A3, LAT, KYNU, SPIB, ARHGAP22, IL9, MEFV, HPSE, SAMSN1, SIRPG, NOX3, IL2RA, GZMA, CCL13, UBASH3A, RNASE2, ANGPT4, ZNF135, CSF2, CD160, CCL5, CAMP, GALR1, HSPA6, KLRF1, CD6, GPR25, APOL3, C5AR1, BTNL8, CMKLR2, CREB5, ICOS, ADAM28, ACHE, FOXP3, COLQ, CXCL11, DACH1, FRMD8, TEP1, GPC4, CD69, VNN1, DCSTAMP, P2RX1, SELL, HTR2B, DEFA4, CASP5, GAL3ST4, HOXA1, BST1, ASGR1, PPBP, CD1B, IL7R, MMP9, PDK1, TLR8, ADGRG3, MS4A3, FAM174B, CXCL10, TMEM255A, MACF1, GPR171, CLEC10A, ST6GALNAC4, NPAS1, CD4, SIT1, MAST1, NOD2, CD33, PPFIBP1, CCL22, CHI3L1, GRAP2, KIR2DL4, IL4, PKD2L2, KIR3DL2, HLA-DOB, CD8A, CD40LG, RASSF4, MAN1A1, GYPE, ST8SIA1, CD28, CXCL13, TREM2, PTGER2, CD22, PDE6C, CSF3R, CCR5, MANEA, CD3E, MS4A2, CDK6, PGGHG, TTC38, PTPRG, CD2, BANK1, CD1E, QPCT, IL4R, NPIPB15, CD38, SKA1, IFI44L, TRAF4, WNT7A, VNN2, RRP9, TNFRSF10C, PADI4, SCN9A, PAQR5, NFE2, VPREB3, SSX1, MAP9, SMPD3, IL18R1, CEACAM3, RNASE6, NIPSNAP3B, TNFRSF17, RYR1, CDA, CD3G, SLCO5A1, P2RY13, MMP12, CCR6, FPR1, TRPM6, FLT3LG, RADX, CDH12, TRAT1, PDCD1LG2, CPA3, PLEKHG3, P2RY14, KIR2DS4, PLCH2, S1PR5, FFAR2, CCL1, IFNA10, AQP9, CXCL5, CCR3, MS4A6A, KLRG1, TNFRSF4, RGS13, KIRREL1, ZNF442, GZMM, GZMK, MICAL3, APOBEC3A, RPL10L, GPR18, APOL6, LTC4S, ANKRD55, WNT5B, CLIC2, IL5, TLR7, CCND2, CHST15, RRP12, GGT5, KLRD1, GZMH, LIME1, GPR19, SLAMF8, MYB, PCDHA5, GSTT1, LAIR2, TNFRSF11A, BIRC3, C1orf54, SLC7A10, RGS1, CCL19, MAP4K2, CXCR2, TOP6BL, BARX2, CRTAM, CD5, CRYBB1, SIK1, UPK3A, IRF8, CCL20, FCN1, PRG2, CCL17, EGR2, LHCGR, IL21, PIK3IP1, LCK, TMEM156, GASK1B, STAP1, CR2, IL3, NTN3, RCAN3, ZNF165, CD7, HIC1, ITK, CXCR6, P2RX5, IL12RB2, LEF1, SH2D1A, FZD2, MXD1, MS4A1, KCNG2, PMCH, GPR183, CFP, IL1A, DENND5B, MSC, ASGR2, C5AR2, IGSF6, ZAP70, CCL14, CXCR5, KLRB1, CD8B, CCL7, CCL18, EPN2, CD79B, TPSAB1, REPS2, CD40, FRMD4A, STXBP6, ADGRE1, PNOC, CD79A, CYP27B1

Column: 41598_2024_53788_MOESM3_ESM.docx-2-Gene
Genes (26): RBM15, METTL3, VIRMA, HNRNPC, ZC3H13, YTHDF3, HNRNPA2B1, YTHDF1, YTHDF2, ELAVL1, METTL16, IGFBP2, IGF2BP1, RBM15B, WTAP, ALKBH5, FMR1, LRPPRC, CBLL1, IGFBP1, RBMX, YTHDC2, IGFBP3, METTL14, YTHDC1, FTO
